Paper: PMC12857340
Source: Rummagene, which extracts columns of genes from supplementary tables. Genes are given as human symbols even where the study used another organism, and not in the table's order.

Column: mmc12.pdf-3-Unnamed_2
Genes (15): SIRT1, PTPN2, BCL2L11, WFS1, ATXN3, BOK, TMEM259, TMEM33, PTPN1, NCK1, PMAIP1, RNFT2, SERINC3, USP13, UBQLN2

Column: mmc12.pdf-4-DAB2IP
Genes (23): PIK3R1, BCAP31, SERINC3, BAK1, ATXN3, PMAIP1, NFE2L2, WFS1, ATF6, USP13, PTPN12, SIRT1, RNFT2, FCGR2B, SGTA, NCK1, HERPUD1, BCL2L11, ERN1, BOK, XBP1, TMEM33, PTPN2
